Source: Rummagene, which extracts columns of genes from supplementary tables. Genes are given as human symbols even where the study used another organism, and not in the table's order.

Genes (1694): STAT4 PTK2B ARHGDIB C4orf33 IDH2 USP45 MED30 TBCD SNX2 KPNA3 GOLGA7 VCAN STK3 ZNF263 PLEKHO1 CCM2 SLC30A7 HOMER1 UBR1 RB1 HLTF ATP10A KDM6B WDR47 CDC27 PPP2R5B RPS3A PTDSS1 JMJD4 GNS ADAMTS2 ZFYVE16 CNOT6 PTPRJ OPRM1 SLC22A15 TMEM167B ACER3 FCGRT POGLUT3 SLC46A1 CAMK2G DMGDH BMP2K PTPRR AFG1L LDLR SYT11 SLC6A6 MAL TNKS COG5 FAM78A SLC49A4 FUBP3 VPS13B XPNPEP2 CBX5 EVI5 APH1B PIN4 BCL2L11 SCAPER PRKCE HS3ST3B1 CD83 MAP2K3 AKAP7 IER3 ZCCHC7 ZFC3H1 CACUL1 PUM2 CDKAL1 PCGF3 BAX SELENOM CLIC4 RUNX2 SPTLC1 CPSF3 INTS2 CD84 ACTR1B VPS13D ADD1 GSDME CNPY4 PLCL1 PLPP1 KLHL6 MSH6 DDB1 RAD17 SLC9B2 CXCL8 EPB41L3 RGP1 MRPS12 LNPK CCL14 GRHPR STK38 MAP1B EAF2 RCE1 ELL2 LRRC8D SCO2 TBC1D9 SKIL HLA-DQB2 F5 SYNE1 PCF11 PPP2R5E PSMG1 FLNB PLEKHM3 ALOX5 PTPN18 STAT3 MRRF IRAK2 NEDD8 RNF19A GLUL RETREG1 NARS2 ACTR2 CHI3L1 LAGE3 COX8A ITPR2 SHTN1 PRR16 ATG14 CAMK2D KDM1B SULF2 WNK1 ARHGEF12 RPL14 ZC3HAV1 SESN3 DAPK1 LCT EAF1 PTBP2 TP53BP1 IFI44 CTSK HVCN1 ALDH1L2 ITGB5 JCHAIN RSU1 TXNIP GXYLT1 SLC16A3 PYCARD GUF1 DISP1 SVIL TRAK2 CHD8 PPIP5K2 FPR1 SNX25 HSPA13 PBX3 MFNG ACSL5 CHD9 NAALAD2 AHCYL2 ABCD3 RSRC1 SOS1 ZSCAN20 OASL NLN PCK2 MARCHF6 ZNF821 GPAT4 RUNX1 FEM1C RBMS3 ZFP1 S100A4 ARID5B STK17A MBD2 EBF1 LYST ATP1B1 ABHD16A MSR1 LGALS3 PPRC1 KDM3B GFOD1 MARCKS TAX1BP1 ARNT CEPT1 NDUFS2 IL10RA BAZ2B BLTP3A TPD52 MAML2 MYBBP1A CNOT6L KRAS CDC42SE2 ZNF394 VARS1 UMAD1 ATP8B4 PRIM2 PTAR1 E2F3 SLC44A1 MTFR1 ATP13A3 SLC35F1 AFF1 MED13L PFKFB2 ZCCHC9 MAP2K6 DAPP1 PPWD1 SAE1 DOCK5 CERS6 FST DGUOK GOLGA4 PIK3C2A MCUB PEA15 KCNQ5 PIGH ARG1 KMT2C CMPK2 PCSK6 TPP1 ZMIZ1 PDE6H IRF2 WDR37 RNF167 AR MEF2A PDK3 ITGA4 ABLIM1 ETS2 PLA2G4A PSTPIP2 SFMBT1 PLA2G7 BLNK PRR3 CD74 CYTH1 PDIK1L PPARGC1B PPM1H RPF2 CTSZ HIF1AN IL1R2 TTC33 SLC16A10 BTF3 WDFY3 SLC9A9 MYO5A COQ8A MED15 NR1D2 SWAP70 SLC25A3 CYBB PHACTR2 FARP2 DMAP1 MGST1 CMPK1 SGK1 ROBO2 TCEANC2 ARHGAP5 MYL12A HSPBAP1 UGDH PITRM1 YARS2 ZDHHC17 HSD17B12 VPS36 PLBD1 AFF3 SOX5 SF3B5 MTMR10 OCSTAMP HSD17B10 TNIK GUSB LY86 CCNL1 ANKRD17 MTMR8 FAM53B EPS8 RPS6KA5 EMB TMTC2 FNDC3B PPP1R12A NUP160 CEBPB UQCRQ UBOX5 TRIB1 ZNRF1 PRELP RBBP5 HGD FBXW7 ZSWIM6 TAOK1 CEP170 FURIN DCLRE1A ABCA1 RAB30 PDCD4 HAPSTR1 PRMT7 CPED1 NUP188 STT3B LIPA SLC38A1 OAT KIF1B NUDT9 MAP10 QTMAN UVRAG RUFY2 ADAM9 PAFAH1B1 MPLKIP SATB1 MAP4K3 IFNGR1 TARS2 RASA2 PAM CEMIP LYZ PLCB1 GTPBP1 FBXO33 TLE4 NFE2L1 RNF144A CFAP97 RAB10 MTCH2 ITPR1 CORO1A INSR ALPK1 PARP4 SNAP23 PITHD1 PHF21A EML5 RBM33 SDCCAG8 RASGRP3 ARL15 PTPRA CENPV PRDM1 TFPT KIFBP OSCP1 ARPC3 FAM107B RHBDD2 ERRFI1 SORBS3 KDM6A TBL1XR1 CTSE EED SSR2 CLEC4D TAOK2 RAB27A ALKBH2 LMAN1 ARL6IP1 NISCH ZNF532 WDR7 UCP2 ABTB2 NECAB1 SP4 UFD1 IQGAP2 TNFAIP3 KLF10 HHAT NEURL1 CPEB4 IYD CAVIN3 STIM2 NR3C1 MTR LNPEP DNASE2 TSPAN5 ARHGAP15 EHBP1 CYLD MAPK13 PTPRC RPS21 WDR91 DPP6 TEX10 AFG2B ZNF618 AFTPH PNRC1 LRMDA QKI FKBP5 SNX13 DPP10 DOP1A ATXN7L1 NFE2 WDFY2 GRIK2 LMBR1 TRIM44 ATG4C CNOT4 RAB8B FAM219A TEX9 MICAL2 TOB1 SYTL1 NT5DC2 GLRX3 SLIT3 POP5 TNRC6B FGD4 ABI1 SERPINB9 MACF1 TRAF5 MAPK12 ATF3 INTS12 KIF2A GSAP OSBPL9 CFAP54 YBX1 DUSP1 PDE4D MARCHF7 TBC1D9B SLC16A7 SOAT1 TEX30 NIPAL3 XPO6 TENM1 TOMM20 PDS5B SUPT3H MPP7 RPN2 ZEB2 RIGI ATR ACVRL1 PAK2 SENP6 CNBP SELL MLLT10 FOXJ2 OTUD3 DUSP10 SESTD1 IRF5 AGL FLVCR1 YIPF2 UPF3B CTSB OXR1 FAM177A1 YTHDC1 SON CD68 CYFIP2 HYKK INTS10 GBP1 EXT1 STK10 HSCB WWC2 IL7R MYBPC1 DPCD RIN2 RIOK3 RBPMS UBL7 AASDHPPT WDR3 TSC22D2 CEP63 CLEC4A ITSN1 HLCS SRP14 TCF7L1 SMOX CCDC85A RBM39 DOCK4 KYNU EIF3A SIPA1L2 ADAM12 STK17B ARID4A HSD11B1 EHD1 KCNK13 MCTP1 ZBTB18 ZBTB10 COQ2 SLC39A10 KIF26B MPEG1 HIF1A CCDC88A ANKS1A NLRP12 ADARB1 TRMT11 LAP3 MAFB CERK ACSL4 RAB39A CUX1 CRB1 EIF2AK2 MAP4K4 PDE3B FBXL5 EPB41L2 CAB39 ARHGAP26 RHBDD3 TRABD2A TPI1 SOCS6 RORA ZBTB40 GALK1 PKD2L2 BICC1 SPRED2 SH3BP5 TRAPPC6B NFKB1 CAB39L XPO1 HOOK3 ADCY2 KAT6B EEFSEC ZRANB2 UBE4A DOCK8 ZBTB2 DIS3 GNB2 PLA2G6 LPGAT1 KLF12 PELI1 XPNPEP3 GPI CEP57L1 PIAS1 S100A8 MYO10 RNF19B PDPR BCAS3 SLC2A8 UMPS ARHGEF28 ATP11B TIMMDC1 LBH BIRC6 ZNF567 RALGAPA1 TTF2 SLC25A16 ATF7IP2 ANXA1 SOS2 FMO5 MED25 CSTF2 USP14 HIVEP2 MICU3 OLR1 KIF6 SNTB1 ACAP2 SMCHD1 CDV3 C1QC SPAG17 DLG1 SAMD9L ALMS1 NDEL1 STARD8 EGR1 FAN1 CTNND1 RPL10 NOS1AP TTLL1 SLC23A2 ACOD1 CLINT1 ATOSA RMC1 LDLRAD4 POMP C5orf15 MBOAT1 FOSB MBNL1 CALN1 SH2B2 SLC4A7 CCDC83 SPATS2L MAPRE2 SAMHD1 BACH1 RAB1A PPP2R5A CREB5 TEX14 TAF13 PRKCB RNF220 IQGAP1 RALYL TRIP12 SLC16A12 POLN DPP3 MRPS26 AXL RNF13 ILF3 LIMK2 RNF24 MAT2A JDP2 NCAPG2 BCL6 SDF2L1 DGKH SLC30A6 SQSTM1 OCA2 NEDD9 ETV6 CASP10 B2M ADAM17 TRMT5 HADH KLF9 CCND3 KBTBD12 ARAP2 LTB PPP1R16B KCTD12 XRCC4 CSF3R SH3KBP1 IKZF3 TBC1D5 PDLIM5 RFX7 ZDHHC14 ATF6 ZDHHC21 PEX1 MLLT3 GTPBP2 IL1RN EPB41 NR4A3 CFAP210 HYCC1 BCOR IL7 PSMD14 PPP2R2A BPHL MYLIP NCOA2 EIF1AD CDK20 FBXL3 ZCCHC4 EMC9 ZNF740 KDM7A IFIH1 PPM1L GNAQ POLR3E MAP3K20 PHACTR1 RAB11FIP4 NFATC2 ODF2L FN1 SKIC2 LPAR6 SPRED1 MAGI1 CALHM6 RMP64 PDK4 PLAAT3 UTP20 MALT1 KPNB1 CTNNA2 SLC25A12 ZNF341 KMT2E CRLF3 POLR1A ZNF786 YWHAH SLC35D4 SUSD6 CYB5R3 USP25 EIF3F CX3CR1 TTC39B JMJD1C EHD4 MTCH1 CTNNA3 NRP1 SKAP2 YWHAZ NFE2L2 SAMD9 MCAT PIH1D1 MIPEP CLEC4E C19orf53 ARHGEF3 NOPCHAP1 AFF4 IRAK3 SLC9A7 NABP2 RPL4 FARP1 OGT SRSF6 IKBIP RBMX2 HMOX1 CD53 NCKAP1L DACH2 DENND1B ACO1 MRC1 CHUK ITGB1 ALG12 TMEM11 RBSN PLEKHA2 WARS1 RNASE6 RBL1 HSD17B14 NSMAF TASOR2 CTNNBIP1 ADAMTS6 SMO MITF PAN3 NFKBIE MAPKAPK5 FTL IDO1 USP3 RASGRP1 ZNF34 UBB MIGA1 MCL1 FABP5 PRKCQ MRM3 CHST9 MTRES1 NUDCD1 TIAM1 TMEM135 MOGAT1 FILIP1L PRDM4 LGALS1 IFT81 SOD1 SGMS1 HMGB1 ICMT CNOT3 FLI1 DYSF FAM149B1 COX6A1 MRPS22 ATG3 FYN DYRK2 NFKBIL1 TMEM222 GYS1 RPL13A METTL15 PLD1 TES OPTN PLEK ARHGAP25 DENND4C TMEM131L RESF1 PHF20L1 SPIRE1 GNAS HECTD2 CSNK1A1 CDK8 DIAPH2 PCM1 C21orf91 QARS1 ITGA1 NPC2 ATP2B1 UBE2H ISG15 TSPOAP1 IRF7 RPL18 HSP90AB1 MTX1 PPARD ATAD2B CHD7 NUP205 VPS41 UGCG GPCPD1 PUS10 VTI1A DHRS7 OAZ3 CDKN2AIP ELOVL5 GLIS3 EP300 FAM3C SENP7 PUS7L APAF1 IPCEF1 SLC8A1 MGMT TET2 HELZ SPATA6L SERINC5 NELL2 NEDD4 DENND5A DACH1 RB1CC1 GPR155 PRPF4 TSC22D3 FCHO2 LRRC40 RAB21 PAX5 LIMD1 RAPGEF1 TMTC3 IGSF6 KIAA0319L PGM3 VASH2 THBS1 RCL1 PIGBOS1 MOB1A SHISA5 ELMO1 TLR3 ANTXR2 NFKBIA PECAM1 MEMO1 SLX4IP REL SLC25A25 PAQR3 ITM2B SPRYD4 FUS NOTCH2 GABRG3 CYSTM1 USF1 RIPK2 RYBP ATP5MC1 SRPRB ATP6V1B2 MCTP2 ADK RALGPS2 MAGI3 EML4 DTX3L CORO1C SC5D RPS5 ZNF266 ZC3H12A RPS6KA3 CD96 HK3 THEMIS ADD3 CPVL DCK ZMAT2 ROMO1 MAML3 MDH2 LYN GRB2 SLC15A3 CPEB3 NFXL1 TNFRSF1B PAG1 ID1 SLCO4C1 CCDC6 IL13RA1 MEPCE SINHCAF LRBA VAV3 PTBP3 ZNF664 GGNBP2 MARCKSL1 GHDC COMT ALKBH5 IGSF10 TRPS1 CCDC50 HLX MYEF2 SUMO1 AP3B1 APLP2 PRELID1 NASP VPS9D1 AFF2 RRBP1 ECE1 KLF6 GORAB CLIC2 CMIP HERC6 CPEB2 CD226 INPP4B PIP4K2A STAR DVL3 RFTN1 ACSL3 MARCO SERINC1 FUT8 MRPL3 NUDT21 CHD3 NRXN3 MORF4L1 APPL1 SLC22A23 MRPL39 ITGA5 ABTB3 KDM4C SGSM1 BANK1 DUSP6 KAT5 WDSUB1 PDE7A DCBLD1 ALG5 RLF PTGS1 CSPG4 SLC44A4 CABYR RNF25 DEF8 INTS6 TATDN1 ANXA5 CCDC138 CTSV ALAS1 STX17 NUP210 NFAT5 TRPM6 ZNF804B ESYT2 BTG1 MTIF2 RRAS2 LAMA4 PPP3CC CLUH DPH5 NXT1 NT5DC1 SAMD8 PAPSS2 TOP1 WDR75 SRGN SYK STX4 ORC2 PPP6R1 ACTN1 KLF3 LYSMD2 VPS54 TFEC HSP90B1 SIMC1 CARD6 NFKBID DPAGT1 MYOM1 FAM76A PARP8 ACVR1B APC ZDHHC20 GRWD1 LFNG MADD ROCK2 WDFY4 SLC24A3 TWF2 CERT1 NF1 ICE2 RPL17-C18orf32 GABRB2 BRD2 STAG1 RTN4IP1 VWA8 MECP2 GPATCH2L SMAD7 SMC4 B4GALT4 GPR183 RER1 EYA3 HDAC9 GIMAP8 ELAC1 ITPRID2 EEPD1 PTPN2 UBE2L6 PDE4B TOX MREG ALDH1A1 MIER1 ZMYND8 SRP54 PKIB TBC1D23 ZNF827 USP15 ERBIN EXOSC5 LMNB1 GAB3 ELK4 ZBTB37 HIPK3 CSF1R MMS22L ZNF638 TRIR CIC PACS1 SLK ZNF292 GAB2 PALLD GLG1 CDYL TNFRSF25 FXN PPP1CA SNX29 ADAM19 GALNT2 TRIM47 SERF2 STXBP5 RBPJ C1QB BLTP1 NAB1 LINS1 XYLT1 BTBD10 PRF1 NFKBIZ CEMIP2 IKZF2 SPEN MRTFB NEDD4L GULP1 TENM2 OSBPL6 IL16 PLEKHA5 PIK3AP1 SEMA4D ACTR6 SKAP1 JARID2 CLEC16A SLC66A3 CXCR4 DTX2 FAF2 APOBEC1 PTK2 NCKAP5 MET RPL28 CBLB PRUNE2 ABL2 SFXN3 OXA1L NDUFAB1 ADCY7 SDCBP HERC1 PARK7 RPL26L1 MTSS1 CPOX TOGARAM1 FOXO3 PLCL2 KIF3B SMCR8 TRIO NECTIN1 SNIP1 CCDC77 SSBP3 ITPA LPCAT3 ZNF281 TEP1 STAU2 TNFRSF21 MASTL RNF8 MEFV STXBP4 STK39 LCP1 GNL1 TRAF3IP3 PARP14 SYNJ1 UBP1 NLRP3 ZNHIT6 ARB2A SLC39A6 TGFBR2 DLG2 HYDIN PTPN22 AHCYL1 TMEM164 TNRC6C SLC25A21 LDLRAD3 HCST OGFRL1 KAT8 RNF144B BTK GTF2I SEPTIN1 MBNL3 SMURF1 SLC35B2 ITK LRRFIP2 CLDN12 TKT RAP1B RPA1 ERCC6 TRA2B PSMB6 ZFAND3 KCNJ6 LAT LRRK2 FGD6 DOCK10 ITGAM TBC1D8 ARHGAP35 NCAPD3 SAMSN1 ADGRE5 HYPK ATP8A1 FCHSD2 PICALM CELF2 SLC22A5 IFIT3 NET1 ORC5 COP1 COL8A2 TBC1D1 TTC39C BST1 ACTG1 TCOF1 RALGAPA2 IPO9 ICAM1 TCF7L2 KIF13A NSUN4 CDC14B TUBA4A PHLPP1 FPR2 HCK NSUN2 MCM9 RAPGEF2 HERPUD1 DIP2A GPAT3 ATRIP PDCD7 TCF4 TMED10 JAKMIP2 FYB1 PIAS2 DOCK9 RRAGB ARHGAP24 CCNC MTMR6 SNX9 ANKRD28 NAF1 VPS13C ANXA3 TRIM24 WDR44 MON1A MBD1 SMAP2 EIF4E PRR5L RSAD2 COG6 GSTCD AOAH TXLNA SUSD1 DNAJC27 SPAST ANKRD44 RIPOR2 SLAIN1 APIP UST NR3C2 RPS6KA1 IVNS1ABP SIGLEC1 CLPP BIRC3 MXD1 S100PBP ING5 ZFP36 TLR4 CASK RPLP1 TBC1D31 THG1L NUS1 MTMR9 PXN ZNF384 HNMT SLC20A2 PRRC2C EIF2AK3 HES1 VPS13A JRKL JUN PRKACB UTRN RAD21 CSGALNACT2 SH3BGRL3 ST8SIA1 FOS EIF4EBP3 GNA13 SCMH1 SIRT3 PITPNC1 TBC1D32 STIM1 ARID1B BTG3 MEF2C PARP12 GRAP SETBP1 MDM4 GPD2 GNA12 RCSD1 TMEM131 TMEM184B GSK3B PCDH9 SNX18 NAT10 LRRC8B ZFYVE9 CASC3 EIF2B5 ZC3H12C KPNA5 CAMK1D ACADSB CD36 STRADB RABGAP1L GRK3 NDRG1 MRPS30 ZNF200 ST8SIA4 IL1RAP PTGER4 OAS2 AADAC ENO1 PSEN1 STRBP ATIC LMBR1L ACVR2A TXNRD1 ANKRD27 HLA-DOB BCL10 WDR53 PUM1 UNK TPST1 ARID4B DOCK11 EEF1AKMT2 NUDT7 LIMCH1 FERRY3 ACAP1 PLCG2 PRKCA IL1B NT5C SIPA1L1 GBA2 AUH CSDE1 HIRA CD44 EIF4G3 TMEM35B PPIB NECAP1 IFI44L RNF145 EMP3 MZB1 BCL2L15 MAP3K5 ATP6V0C CRIM1 ST3GAL3 NRP2 QTRT1 LIN37 DENND4A USP53 DPF3 LPP ZFP36L2 CD14 CFAP70 ARSK EBNA1BP2 TAF3 PXK MGST3 AP5B1 KLHL3 SLC35D1 PGM2L1 NLRC5 SUPT16H USP34 CD80 PHTF2 ANKRD33B SPIN1 PIGZ MRNIP COX4I1 ABCB1 ATP2A2 ATP5MC3 TSC2 NARF PRDX4 GLE1 FAM120B NFATC3 NUP98 PLAUR MPZL1 PLEKHG3 SEC24B MBNL2 MFN1 VRK1 DCPH1 PIKFYVE MCCC2 HSH2D SEPTIN6 PIK3CG DENND5B TMEM39B STYX HAUS3 DST TLK1 S100A9 SIK3 YTHDF3 SORL1 NOD2 CUL3 OXCT1 SRPK2 CLYBL ARMC9 ADAMTS14 PDE7B ADPRM HLA-DRA LACTB2 PFKFB4 PLIN2 CRACR2A BEND7 TGFB2 PATL1 MYOF SOCS7 DCTPP1 SLC30A9 SSH2 TRPM3 SSR3 RBM45 UBAP1 CLTC GPBP1 MANF MEGF9 EPSTI1 GNAI3 FRYL MTMR3 PPP3CA HERC4 DSN1 PTPN13 LITAF ARPC1B MERTK GNB1 VIM FOSL2 GRAMD1B CD2BP2 FRY DCAF17 UBE2D3 IL12RB2 LCP2 MINDY3 MCU CKLF NFKB2 JAK2 NSL1 CBR4 ROBO4 DDX52 TENT2 HSPA4 RARS2 RABEP2 CROT SH3GLB1 HPS3 ZFAND5 NUBP1 AKIRIN2 NSMCE2 AKT3 COL25A1 RHOB PRPF3 EZR NOM1 ABR NME2 PAFAH1B3 CNOT2 IFNGR2 EZH2 TMEM163 SPPL2A LRP1B RNF216 PEX13 SPAG9 LDHB TMX2 CIITA RASGEF1B RTN4 TBK1 RNF10 TRMT13 SLC61A1 HK1 PCNX1 PARP1 ZNF217 SFMBT2 TBCK ZMAT5 NIPBL TM7SF3 ASAP1 SUPT20H SLC12A9 CEP76 MTF2 DDOST EXOC6 DMXL2 ST3GAL6 SLC35B1 DNAJC24 PLD2 STEAP4 DISC1
Column: CTM2-12-e689-s005.xlsx-10g_Rabbit-Unnamed_1
Caption: Supporting Information  Click here for additional data file

Genes (78): RARA NCOR1 ARID1B DDIT3 AFF4 RLF ELF1 ZNF326 CARHSP1 SPI1 GFI1B NR4A1 CUX1 TSC22D3 ZFP91 ARID4A CNBP TMF1 MIER1 ID2 KLF6 NFE2L2 USF1 REL NME2 JARID2 MBD2 RBPJ IRF1 ETS2 SUB1 TTF1 LRRFIP1 ZFP36L1 PIAS1 SP100 FOXN3 LTF RELA TCF25 ZBTB11 EGR1 HMGB2 RELB LITAF HMGB1 PLEK CSRNP1 ZNFX1 NFKB2 CDC5L FOSL2 E2F3 MAF1 GPBP1 SFPQ ATF4 ZNF207 ARID4B BHLHE40 TAX1BP1 CSDE1 SON ZEB2 HIVEP3 BCLAF1 CREBRF YBX1 KLF10 FOS KMT2C HES1 JUN AHCTF1 SREBF2 YY1 BATF3 CEBPZ
Column: CTM2-12-e689-s005.xlsx-10h_Tiger-Tiger_Monocytes_linkList_0_01
Caption: Supporting Information  Click here for additional data file

Genes (1014): PMAIP1 ACSL3 CSRNP1 SLC16A3 RASA2 RPL34 UBE2B CCAR1 DENND5A HNRNPA3 CXCL16 CD36 TIMP1 CD74 TXNDC17 SYNGR2 RPL19 SLTM CORO1A KRAS ABCF1 SMC5 HSPA1B ATP6V1G1 RNF19B ASH1L RPL35 TAF1D RFK KLF6 RPL28 FMNL1 FGD4 S100A4 ANTXR2 FES NUCKS1 PNRC1 RPL3 RARA ACSL1 RPL22 USF1 RPL32 CD48 FXR1 LIMK2 TREM1 ACSL4 GPI PUM2 TIPARP KDM2B EEF2 SPN VMP1 SF3B6 IL1A HMGB2 MATR3 CFL1 UAP1 WDFY1 CTSH RGS2 CLEC7A CBX3 CDKN1B CSNK1A1L DAZAP2 TPM4 SCNN1A LAPTM5 RNF149 ITGA5 FNDC3B EGR1 RAB8B TMBIM6 MAPRE1 SVIL CLIC1 ELL CLTA ZEB2 SARAF LLPH TMF1 PAFAH1B1 EIF5A HNRNPM TCERG1 ABI1 SHOC2 FKBP8 MYL6 RPS6 G0S2 DDX6 EEF1B2 NDRG1 SREBF2 BZW1 TNFSF14 PXN SRSF5 SH2D1B AK3 NFKBIZ MIER1 U2SURP UBE2D3 JAK1 ARPC3 STARD10 SF1 PTPRJ HSP90AB1 SSB SRSF10 IGF2R FBXW7 SH2D3C EEF1D IVNS1ABP ZC3H7A ARG2 MFAP1 TNF LBR LDHA PNISR CWC25 COTL1 STK17B DYNC1H1 KLC1 SKIL CCNYL1 RPS29 EIF3K VEGFA CALR CFLAR GOSR2 SLC25A3 ARAP1 PRDX6 NUP214 EVI2A ITGB7 BRD2 RAB4A EIF2S2 CNN2 RPS2 PRPF38B GNG11 MANF CACYBP RILPL2 CLK1 FEM1C FNBP1 GABARAPL2 HK2 RPL31 EIF4A2 HIVEP3 SREK1 CLINT1 EIF3A RPL22L1 CUX1 ZFP36 EIF5 REL NEK6 MBNL1 PELI1 SYK PLEK APOBR FXYD6 RANBP2 OAZ1 OLR1 ITGA2B CNTRL CHD4 RASA3 GPR84 SGK1 PHF20L1 RPL27 S100A6 UBXN1 KCNA3 ZFC3H1 TAX1BP1 PCBP1 GOLGB1 USP15 ZBTB11 PDIA6 HSPA9 RPS27A VASP ARID4B ELOVL5 ABTB2 AKAP13 IQGAP1 IRF1 CYSTM1 ARPC4 TRA2B SNN CREBRF LYST DOCK8 SRSF11 KMT2E CCS HSPA8 CRNKL1 RBM34 RPS13 CCDC59 CARD19 LILRA5 HNRNPH1 UBE4A CLTC SSR4 STK4 RPL26 BTF3 ATAD2B RPL10A OST4 SBNO1 LAMB3 TMBIM1 HNRNPA1 RPS3 TJP3 CSF3R LGALS1 DDIT3 RPL10 ROCK1 HERC1 USP47 PSAP ADGRG3 HNRNPD FOXN3 GSE1 PIAS1 SLC2A3 EXOC3 RLF EEF1A1 UPF2 SERPINE1 ESCO1 CD53 CNBP CANX LFNG ITSN2 PLAUR RB1CC1 ZYX SSR2 CAB39 RAB7A RPL11 TNFRSF1B PIM1 CDC42SE2 BCL3 RPL9 ZDHHC18 CHCHD2 CLK4 RHEB BTG1 NCOR1 GAPDH CHD2 PECAM1 GTF2F1 TOP1 EIF1AY PKM SPAG9 SPI1 CCRL2 GLUL RACK1 SF3B2 PRKCB CD44 CFP SLAMF6 WLS EWSR1 RPS24 MAPK6 KDM5A ARID4A RPL6 SLA FGD3 ZC3H11A HMGB1 PPP1CB SLCO4A1 EIF5B LRRFIP1 PITPNB UBA52 DNAJC7 RAP1A RPL4 TUBA4A CD55 ST3GAL1 KIF2A LGALS3 BAZ1A GPX1 SAFB2 CLEC2D RPL21 USP9X ISG15 IFRD1 PPP1R2 CCDC90B YBX1 FAM13B RPS5 NFKBID ATRX PTBP3 GRIPAP1 HCK SRSF3 GABARAP BCLAF1 NR4A1 TRANK1 LGALS9 CHD7 SQSTM1 CHMP4B ROCK2 STK38 RNF10 SYNE1 TRIP12 AHCTF1 ADGRE5 RBBP7 CCM2 NONO KMT2C TRIB1 XKR8 ALDOA ADORA2A DUSP26 CSDE1 RAPGEF6 PFKFB4 ARFGAP3 UPP1 CLEC4E OS9 TAP1 PTPRE ARRDC3 SLC43A2 PAIP2 GMIP WIPF1 TNFAIP3 SNU13 UBXN4 RPL13 SRRM2 HNRNPF MCEMP1 ARRB2 PRPF18 MTSS1 SETD5 THRAP3 CASP3 PLP2 CD37 EAPP RPL29 CXCR4 RPS16 RPS4X ARF1 HECTD1 UBR5 PTPN11 KIDINS220 DUSP16 RPL39 MCPH1 SKAP2 RPL23A MAP1LC3B CIRBP SRRM1 TXNIP UBN1 F13A1 SLC23A2 EEF1G ST6GALNAC4 IRF2BP2 RPL15 ACIN1 JUN ICAM3 PPIB WAC MAP4K4 SEC63 FFAR2 IER3 HUWE1 EZH2 CHI3L1 OTULIN PRKCD HINT1 PTP4A2 ELF1 TRAF1 SMARCA5 HNRNPH3 SDCBP EIF3I GBA1 CDC5L ARF4 GPCPD1 EIF3F B2M EIF4G2 RAP1B PABPC1 LCP1 DDIT4 SERINC1 PLAU SPTY2D1 IFNAR2 SEC62 SPEN PRPF40A RSRC2 UHRF2 RPSA SNRNP35 TCF25 YWHAZ SLC40A1 RPL24 ZFAND6 KLF10 HYPK BIRC2 SAP18 NLRC5 ATP6V0A1 FTH1 GPBP1 PGK1 ANKRD12 WSB1 SUB1 BCAP31 SAT1 CD9 GRB2 NCKAP1L VIM AKAP8L SUPT5H USP7 SAMSN1 UCP2 EIF3M ATP2B1 SERPINB2 NCF4 CD82 PUM1 PTGS2 PTPN1 CDS2 PTEN SNF8 PHACTR2 NACA2 CALD1 CHIC2 NSA2 HACD4 LITAF TKT CCDC186 NFE2L2 ZFP36L1 BCL2A1 IK TSPAN14 TMEM14C NDEL1 SNW1 ITCH TAOK3 HEXB ANKRD22 CARHSP1 PLK2 SNRPN SETD2 ETF1 GNB1 PANK1 DNAJB1 RBM7 WBP2 GCNT2 PSMB8 VCAN SRSF7 SF3B1 ARPC1A EAF1 RPL7A EIF4B ANXA2 RAB2A PPP1R12A CSTB LUC7L3 SEC16A TIMP2 SERF2 SRRT RAC1 SERPINB10 YTHDC1 TLR4 MGAM XRN2 EMP3 PTPRC RPS18 KIF5B LAPTM4A SOD2 RPL37 ACTR3 RPS9 CAMKK1 S100A9 SEC14L1 CALM3 SNCA RBM22 RPL5 EIF3H UBR4 MSN PPP4C LAT RPS3A RPS12 GNAI2 PAPOLA U2AF1 RASSF1 FCER1G BTG2 CAP1 SENP6 SH3GLB1 PRKAR1A RPS10 MPC1 PGAM1 PDE4B SLC15A3 TBC1D8 IFNGR1 ZNF326 YY1 SMAP2 RPS19 SNX10 ATP6V0E1 TAGAP ZNF638 SMG1 TLN1 VCL CD5 NFKB2 PGLYRP1 PPIA RPS23 PFN1 RALA UBR2 AZIN1 XRN1 RPL13A ZFAND5 THEMIS2 CCNL2 ITGB1 LUC7L RHOA STIP1 RPLP0 IWS1 YWHAH SELP NPM1 KTN1 CREG1 SLC38A2 TMEM154 NUCLEOLIN FAM107B TOMM6 METRNL MORF4L1 ELL2 FOS SETX F11R ANP32B GSTP1 RBM3 PCF11 MEFV TIMM44 RAB20 PRPF39 SULF2 PPP4R1 GGNBP2 GALNT1 CASS4 FAU CAST MKRN1 REEP5 NAP1L1 PHLDA1 FAR1 SON DDX5 EZR PICALM PTGES FNBP4 TPT1 HNRNPDL RAB31 TMEM140 ETS2 UNC119 ATF4 PDLIM1 MTURN SLC26A6 SELL TANK HNRNPK CD81 NEXN RABGEF1 HUS1 IL1B MCTP2 HNRNPU ATP11B SEC61G NPC2 PLK3 TOP2B GGA1 FAM32A ITGB3 EIF4A1 ECE1 ANXA11 DDX3X ENO1 CD79B SORL1 ARPC2 MYO9B SLC25A6 HK1 BNIP3L ANXA5 CD63 ATG2A RGS1 LTF ODC1 NCOA3 NT5C2 HECA RTN3 MAPKAPK2 ASAP1 GFI1B FPR2 GADD45A CCNI CAPG WDR1 ENDOD1 TYROBP RPL30 HNRNPR S100A11 LYN PLIN2 CDC42 CNOT1 MAP3K5 IL18BP DIAPH1 PSMA6 HNRNPA2B1 USP8 FERMT3 APP EHD1 MAN2B1 GNAS CD68 SUSD6 AVIL SLU7 PRRC2C MFSD12 NAPSA GNB2 RBPJ UBL5 SLAMF7 HSP90B1 CAPZB ALOX5AP YWHAB RGS18 RPS25 ATP6V0B SNAP29 RYBP RBBP6 TCEAL4 OPTN DOCK11 ZFP91 SET POR RPL14 FLNA TPM1 TUBB4B WTAP TOMM20 RGS10 TPR SUCO RPLP1 S100A8 CSF2RB IL18RAP RABGGTB NECAP2 IL16 REEP2 DENND3 HEXIM1 RPL12 RBM39 GOLGA4 CD69 ATP1A1 NRIP1 LCP2 CHMP2A SH3BP2 DNM2 LMNB1 CLCN7 ACTB EIF1B CHD1 PPP1R15A RPL8 GALNS VMA21 GMFG SH3KBP1 ARHGAP30 AMD1 IL23A RPL7 ZNFX1 THBS1 RPS26 DNASE1 FTL GM2A EID1 NKTR TPM3 SOAT1 CWC22 LSP1 RPL18A TMSB4X JMJD1C NIPBL PNPLA8 ANKRD11 CSF2RA ZNF207 EIF3D BCOR CTSB IL10 ID2 ICAM1 PTPRH RALGDS TTF1 SAFB MYH9 RPL36AL ATP1B1 MYL9 PDCD6 DEK HES1 TOB1 SRP14 PI4KB ADAM17 CD58 TGFBI SMDT1 SLC4A7 RPS11 PIK3AP1 EIF3E TACC1 HBM UBB FUS RPL36 SH3BGRL3 HSPA5 AFF4 MBD2 CDKN2D RPS14 TRA2A SUMO2 BATF3 ITM2B E2F3 NME2 TPD52 RELB RPL27A FAM20C HSP90AA1 CLEC12A YPEL5 TNIP1 OGT GRAMD1A MAP3K8 OFD1 RFC1 SUPT6H VAMP8 SMIM3 DNAJC3 FGR SLC11A1 SERBP1 SLC12A7 LRRC25 CLIC5 NIN SUSD3 ARPC1B GIT2 YWHAQ MAPK13 COL7A1 RELA MOB3A SPTBN1 PRP4K IFNGR2 EPB41 RPS17 NFKBIE GGH ATP6AP2 RPL23 MACF1 PTPN6 PSME1 DHRS3 SMARCA4 DEGS1 THOC2 RBM17 RPL18 MTDH RPL37A NFKBIA S100A10 CCL5 RPS20 RPS7 ISYNA1 ZC3H15 ACTG1 PDZK1IP1 PLEKHO2 LRRC75B FAS PTGES3 EDN1 PNRC2 UBE2L5 MAF1 BHLHE40 ARID1B RPL35A EIF3G CCNG2 SRGN BASP1 DUSP1 SRSF6 NAMPT PHACTR1 DUSP5 SLC5A6 ZRANB2 UTRN NAIP CYLD DUSP2 TAGLN2 PPIG FTMT DSTN ROMO1 EP300 PIK3CD RALB RPS15A MCL1 HERPUD1 JARID2 SCAF11 RPIA RBM25 SP100 RPS8 DOCK2 RIOK3 PLPP3 CYTH1 SFPQ PPDPF GADD45B BBIP1 CEBPZ ITGB2 CCNL1 TSC22D3 FXYD5 NUB1 FOSL2
Column: CTM2-12-e689-s005.xlsx-10h_Tiger-Unnamed_1
Caption: Supporting Information  Click here for additional data file

Genes (19): CNBP ETS2 BCLAF1 ZNF706 RBPJ ARID4B KMT2C TAX1BP1 NCOR1 MEF2C NFE2L2 ZEB2 SUB1 SFPQ FOS TCF7L2 KLF6 PLEK MIER1
Column: CTM2-12-e689-s005.xlsx-10i-Conserved_TF-target_pairs_SpeciesNumber_4_species_in_monocytes
Caption: Supporting Information  Click here for additional data file

Genes (144): USP15 CCNL2 SERBP1 ABI1 ITGB1 ARID4B APP MTSS1 CLTA RAP1B HCK ADAM17 HNRNPH1 SUPT6H SSR2 RPL32 EIF6 TKT CTSB TOP1 VDAC2 NFKBIA TSC22D3 FOS BACH1 PARK7 ALOX5AP PICALM GABARAPL2 EIF3F PLIN2 WDR1 RPL4 EGR1 TMBIM1 DOCK10 GNAI2 LYST GGNBP2 NFE2L2 TCERG1 DDX5 TLN1 RPL14 LBR PCF11 ANXA5 ITM2B DENND4A SUB1 LUC7L3 EIF4G2 MACF1 CD44 MANF SH3BGRL3 CREBRF ARPC2 DUSP6 FES MGST1 JMJD1C VIM RGS18 THRAP3 QKI LCP2 PSMB4 PECAM1 G0S2 SSH2 ROCK1 BTF3 SEC13 SLC25A3 HECTD1 HMOX1 COPS3 PPP1R12A HSP90B1 SBNO1 NDUFA8 FAM32A FGD3 KIDINS220 HSPA5 MBNL1 PDE4B ITCH SF3B6 RGS1 B2M ARID4A CLINT1 MCL1 TNFAIP3 HNRNPU LGALS3 TRIP12 MRPL17 CD74 TIPARP PLEK LGALS1 GNAS ATP2B1 RPL24 NPC2 PPP3CA DNAJC7 DNAJC3 TRPM7 UBB TRIB1 COPB2 DDX42 IQGAP1 TGFBI RPL12 ATRX NPM1 CANX NIPBL PAIP2 HERPUD1 UBN1 EIF3D CORO1C SH3GLB1 UTRN EIF2S1 MYH9 PTPRC LYN CTSS SYK ATAD2B ATP6V0E1 SKAP2 ITSN2 PGD CCT5 LFNG TPM4
Column: CTM2-12-e689-s005.xlsx-10i-Unnamed_1
Caption: Supporting Information  Click here for additional data file

Genes (7): KLF6 FOS PLEK KMT2C NCOR1 ZEB2 SUB1
Column: CTM2-12-e689-s005.xlsx-10j-Unnamed_9
Caption: Supporting Information  Click here for additional data file

Genes (307): BCLAF1 MNT MGA ZEB2 NME2 ZNF644 YY1 ZNF296 ETV3 GFI1 CNBP ZNF175 MYNN TSC22D1 HHEX NFE2L1 ZBTB37 ZBTB11 TMF1 NRF1 SREBF2 FOXO1 ZNF207 ID2 PRDM1 DMRTC2 MYSM1 ZNF212 CDIP1 AHCTF1 DMTF1 TTF1 CAMTA1 ZNF148 SP100 ZNFX1 BBX TRERF1 GABPA ZNF511 MEF2A ZNF706 JAZF1 ZNF292 BCL11B SMARCC2 RORA MLLT10 THAP5 PBRM1 ZNF683 NR4A2 ZFP62 JUND ZNF512 REL IKZF1 JUN NFATC3 FOXP1 GCFC2 ZNF853 ZNF277 BCL6B LTF ZNF395 GTF3A PURB CDC5L ARID4A USF1 TGIF1 THYN1 CEBPD RCOR3 ARID4B KLF13 ZBED5 KLF2 RCOR1 AFF4 FLI1 NFYB LYAR MIS18BP1 ATF6B GTF2I ZNF358 MBD4 ARID5B CREBZF NFATC2 SFPQ PMS1 TCF7 CEBPZ STAT4 ZNF432 PARP12 ZNF654 GABPB1 NFE2L2 SETDB1 GATAD2A FOXJ3 ZHX1 SATB1 STAT1 ATF4 FOXN2 XBP1 ATF6 KHSRP ZBTB17 PIAS4 ZNF384 ZNF217 SRF NCOR1 IKZF5 PLEK FOXO4 WDHD1 ZNF407 KLF3 L3MBTL3 RELB SP3 THAP3 MBD2 XPA HMG20B GABPB2 ZBTB48 MLX USF2 GLI4 ZNF512B RUNX3 LRRFIP1 ZNF770 NR3C1 CSDE1 PIAS2 ZBTB38 ZNF567 HINFP HIVEP1 LCOR NFAT5 BATF TOX4 TCFL5 TOX2 ZNF236 SMARCE1 YBX1 EOMES E2F3 LCORL AKNA SMARCC1 BHLHE40 ZNF24 ZNF143 ZBTB1 PBX2 RBPJ JUNB NSD2 TOX ZNF32 ZNF318 TFAM MECP2 IRF1 SP4 ELF2 MAX ETV2 GPBP1 BAZ2B ZNF326 ZSCAN16 ADNP2 RFXANK VEZF1 RFX1 CREB1 ZFP90 TSC22D4 ATF2 PIAS1 GATA3 YBX3 ZNF354A MBD3 DDIT3 FOXN3 MYC RERE CREBRF ELK3 ZNF263 UBTF KLF6 ZNF518A YEATS4 IKZF3 CIZ1 ZNF281 ZNF655 AFF1 ZNF865 ARID5A HMGXB4 THAP7 RLF NCOR2 ZBTB35 MTF1 BAZ2A ATF1 SP1 ZNF8 TSC22D3 HBP1 ZNF624 IRF7 ZBTB6 PREB HMGXB3 SMAD2 TCF12 PRDM2 JARID2 ZNF467 KMT2C ZNF787 MBD1 ZNF609 IRF8 TP53 TERF2 FOS EPAS1 ZNF746 SP2 ZBTB7A BACH1 ZNF414 CC2D1A HMGB2 DNAJC2 DNAJC1 LRRFIP2 PHB1 CUX1 ZBTB41 ZMIZ2 RUNX1 ARID2 IRF9 ZBTB43 TBX21 ZNF274 CTCF SON SUB1 STAT3 THRA ADNP MXD4 NFIC IRF3 ZNF484 PAXBP1 ZXDC HIF1A MIER1 ETS1 AEBP2 ELF1 DBP ZNF75D NR1H2 HOPX RELA NFATC1 CARHSP1 ZNF800 THAP12 NCOA1 SMAD7 ZFP36L1 REST STAT5A NFKB1 ZNF622 ZNF618 ZKSCAN1 IRF2 ZNF7 MAZ E4F1 TCF25 TERF1
Column: CTM2-12-e689-s001.xlsx-9a_Cat-Cat_NK_cells_linkList_0_01
Caption: Supporting Information  Click here for additional data file

Genes (322): SP1 GCFC2 EOMES ZGPAT SETBP1 ZBTB2 TET2 CEBPZ ZFP36L2 ZKSCAN1 HMGB2 FOXP1 DBP LRRFIP1 XPA ETS1 TRERF1 ELK3 ZNF32 ZNF207 NR2F6 YBX3 SSRP1 SMAD2 GPBP1 PURA ZNF236 NCOA1 ATF6 ZNF146 THAP4 ZNF609 VEZF1 NFYB ZNF250 RELA ZEB2 ZNF7 CAPN15 ARID3A GFI1 ZNF639 MBD2 GATA3 SP3 SPI1 ZNF622 ZFP2 NFX1 MTA2 CREB1 NFE2L1 JUND IRF3 RREB1 SMARCC1 MYNN PRDM16 ZBTB1 ZNF445 PIAS1 LYAR TBX21 UBTF ZBTB6 YEATS4 ZBTB33 MYSM1 RLF HMG20A LCORL TFAM PHB1 MBD4 ZNF692 SFPQ JDP2 HMBOX1 THRA TSC22D1 KMT2C TTF1 ZNF331 THAP12 ZNF394 GZF1 ZNF518A NKRF FOXO1 NFAT5 WDHD1 YY1 ZNF517 ZNF800 SP110 HBP1 KLF12 ELF4 CREB3 ZNF280D ZNF143 NR4A1 ZNF689 HMGB1 REL TFDP2 SUB1 JUNB ZNF777 SMARCC2 ZNF677 LHX6 ATF1 GATAD2A YBX2 NFIC SETDB1 CAMTA2 THAP1 PBRM1 ZNF184 MECP2 PRDM1 MEF2A ZBTB38 BCLAF1 ZNF398 ZBTB16 TERF1 MIER1 ZNF684 DNAJC2 CTCF ZNF653 TCF25 ZNF354C ZFP90 NME2 PMS1 NR3C1 ZBTB21 L3MBTL3 ARID2 ZNF384 TOX4 ADNP2 ZBTB7A SLC2A4RG ELF2 ZBTB37 CREBRF LRRFIP2 ADNP NCOR2 STAT5B ZNF358 RELB ZMIZ2 ATMIN KLF3 ZNF354B ZNF646 MIS18BP1 ZNF148 AEBP2 NFE2L2 ZNF200 IRF1 RFX1 SP4 ATF2 ZBTB41 ZBTB4 RBPJ RFXANK CAMTA1 AKNA BAZ2A ARID4A ZNF783 ZBTB35 TCF7 ZNF652 MXI1 REST ZBTB44 TBX19 PLEK ZNF512B DMTF1 ZNF644 CDC5L TP53 HSF1 MAX ZFP64 AFF3 ZNF395 STAT1 NR1H2 SETDB2 KLF6 ZNF263 TOX RUNX1 PIAS3 NR4A2 ZNF292 ZNF354A GLI4 TSC22D2 ZNF296 ARID5B MGA ZNF654 ZFP62 SMARCE1 AHCTF1 ZNF326 MLLT10 BHLHE40 ZNF274 NFATC2 HIF1A BBX RARA ZNF217 SP140 AFF1 ZNF444 ZNF518B TMF1 KHSRP LTF RERE ARID1A IRF5 ETV2 TFCP2 ZNF711 CSDE1 RCOR3 NFRKB ZNF770 FOXO3 IKZF2 STAT3 NFKB2 THAP5 ELF1 NFATC3 HIVEP1 NFKB1 IRF2 HMGXB4 ZNF706 GATAD2B CNBP HMGA1 ATF4 HIVEP2 RARG GTF3A ELK4 CARHSP1 PRDM2 NFYC GPBP1L1 PHTF1 MLX ARID4B LCOR TCF12 STAT4 MBD1 SP100 DNAJC1 FOXN2 THYN1 ARID1B ZNF8 ZNF740 PIAS4 CUX1 TADA2A NCOR1 TCF3 TERF2 DDIT3 TSC22D4 NPAS1 ZBED5 BAZ2B L3MBTL1 ZNF582 HIVEP3 ZBTB48 HOPX ZSCAN31 HINFP TAX1BP1 IKZF3 ZNF277 ZNF407 TRPS1 ZNF24 USF3 ZBTB11 E2F3 ZNF615 FOXJ3 ZNF362 PAXBP1 ZNF511 THAP6 CIZ1 ZNFX1 BACH1 MTA1 ZNF410 IKZF1 ZNF248
Column: CTM2-12-e689-s001.xlsx-9b_Dog-Dog_NK_cells_linkList_0_01
Caption: Supporting Information  Click here for additional data file

Genes (39): RBPJ DNAJC1 HMGXB4 ZNF148 THAP5 DNAJC2 ZBTB41 RUNX2 PIAS1 MBD1 PBRM1 ARID5B YBX3 ZBTB38 RUNX3 MYBL1 FLI1 BHLHE40 BCL11B SUB1 ZNF318 LCOR GATA3 BMAL1 PRDM2 FOXO1 HIVEP2 ZNF24 RORA JUN VEZF1 HIVEP1 TERF1 PRDM1 FOS L3MBTL3 TOX2 ZBTB11 ZEB2
Column: CTM2-12-e689-s001.xlsx-9c_Goat-Goat_NK_cells_linkList_0_01
Caption: Supporting Information  Click here for additional data file

Genes (453): NOL10 DNAJC3 GRB2 RIOK1 PWWP3A AHNAK PPFIA1 GRK5 WDR33 SORL1 RABL6 AIFM1 RPS18 MACROH2A1 EEA1 INO80 ADGRG1 RSRP1 SENP7 DDX18 CEP78 TLK2 TALDO1 CTSS RIT1 BCAS3 MBD1 ACADVL SLC20A1 WDR75 CHD6 ZBTB41 LAP3 ZMAT2 STIM1 DNMT1 CCDC66 PTPN6 CCDC91 SPPL2A NIFK HSP90B1 CPNE3 SLC2A3 GPX1 FOXO1 ZC3HAV1 NKAPD1 OPTN SMC4 PABPC1 CASP8 PLAC8 TOX2 ZBTB38 DCLRE1A RRM1 SETX CUEDC2 KIF20B ZRSR2 PLEKHA1 CEP164 ITCH MYO1G ZEB2 FAM76B RFC1 SLC38A1 CD44 S100A11 HDLBP NFKBIZ QSER1 SUB1 RICTOR R3HDM2 MPHOSPH8 GBP2 APAF1 ARPC4 FOS CRYBB1 ANP32E SAT1 PDE4DIP ARAP2 EIF3H SLK PRF1 CNOT1 ADIPOR2 PRDM1 SPCS3 TUBGCP5 STAMBPL1 STRN SASH3 PAIP2 FKBP11 CFAP54 ZNF24 FLI1 HSPD1 HIVEP2 EIF4A2 ARPC1B MFN2 ARID5B ARL4A FAM13B CDKAL1 LPAR6 BCLAF3 NBR1 ZC3H13 IFIT3 NARS1 FER TM6SF1 GMPS RANBP1 ENY2 IFIT2 MALT1 DBF4 TTC3 SRP14 ITGAL PHAX PPIB LRRCC1 ZMYM1 TNFRSF1B NDUFB6 TIMP1 CD6 IVNS1ABP YWHAG ACBD3 CEP350 MRPS5 AKR1A1 WASHC5 HEATR3 SAMSN1 SYNE2 PDIA3 BRD8 LCK CD3E HMGXB4 MTBP SAMHD1 PDE4B BRD10 UXT MTDH PPIP5K2 MINK1 HIVEP1 CYTH1 CORO1A DARS1 VIM AHSA1 PRDX4 RACK1 RAPGEF2 RECQL ANXA1 ADGRG5 GOT2 LCOR HSPA5 SUPT6H DDX27 CEP70 SLC4A1AP B4GALT1 PUM3 PCM1 RRBP1 CD82 INPP4B KRR1 PRDM2 MDM2 SNRPB2 MAPRE2 SEC61A1 FASLG RUNX3 CDKN1B TUBA1B ARHGEF6 TDRD7 DOK2 USP1 SSR3 TARS1 LMAN1 CST3 NSUN2 CARD6 CLIC1 GLS PIAS1 CRBN COTL1 MTPN SYNE1 RUNX2 CRNKL1 CBLB NDFIP2 GBF1 BHLHE40 ACTG1 NCOA2 PDCD11 ZFR TOMM70 COBLL1 KIDINS220 CEP57 NAAA HERC6 ZNF830 HCST GADD45A TERF1 RHOQ SLBP PADI2 RGS1 JUN EXOC6 MCL1 PBRM1 MDH2 PTPN2 DENND4C MX1 SLC35B2 PRRC2B HEATR5B AOAH CARNMT1 SRPK1 CCSER2 ACTN4 ATE1 ANKRD49 SFMBT2 S100A4 F2R SNRNP48 CD69 SYTL2 ISG15 BIN1 HSPH1 VPS36 PDCD4 DHDDS ATP2B1 CDK5RAP2 CD226 SSBP3 TAOK3 LCP1 BMAL1 CXXC5 GATA3 KLHL20 YBX3 PQBP1 SDAD1 DYNLRB1 LYST MYO5A KIF13B EPRS1 FTH1 ALCAM ARHGAP6 CALR SEL1L CANX VEZF1 SAMD9 MYBL1 NPDC1 RTF1 GBP5 EMC7 OSBPL8 RPS20 NEB CIT SETD5 PECAM1 CCT2 HSP90AB1 ASH1L PPIG ITGB1 NOLC1 NBEA CTSW TXNIP ARCN1 SH2D1A MRE11 BCL11B DNAJC1 REV3L EMC2 EML4 TMEM156 APPBP2 PTPN12 MYO9B NOL9 PCF11 LAS1L SMAP2 CAMK2G KMT5B HEATR1 KLRK1 RPS6KA3 CALM2 TREML2 UBR3 ITGAV TXNL1 THRAP3 TXK NDUFA8 HAUS6 DNAJC7 ATP1A1 HSP90AA1 H1-4 IQGAP2 BNIP2 IL7R FKBP5 RBM38 PIK3CG BCL2A1 SPATS2L CENPF AQR EMP3 DIAPH1 PPP4R3B PINX1 CIB1 UBE2H TBL1XR1 L3MBTL3 VAV1 EIF5B IFIT1 NUCB2 HSPB1 DKC1 RNASEH2C SEC23IP MDFIC RPRD2 WHAMM BDP1 CXCR4 RAB11FIP2 BRWD3 PSMB7 VPS13C ACTR2 SSR4 CCDC186 NFKBIA IFI6 PHRF1 PGRMC1 EPB41 LARS1 TM9SF3 NDUFS6 ACTB DNAJC2 PARP1 MOV10 PRMT2 ZNF148 CD84 NDUFS5 CCL5 RBPJ EIF1AX NDUFA1 CAPN7 CLK4 CEP162 TPM2 FYB1 EIF2A NEMF ZNF318 ICAM3 S100A10 OAS1 PHACTR2 SUPT16H CCPG1 PIK3CA DEK THAP5 RC3H1 RASA2 TRMT6 ZBTB11 SYTL3 HAVCR2 CCDC50 ESCO1 RPLP0 RORA IDO1 HAUS1 RIGI PARP9 H2AZ2 AHI1 SYNCRIP RPL36A IL2RB ITGA4 GOLGA4 R3HCC1L NSFL1C CHD8 CASP8AP2 SLF1 NOM1 BANK1 TOPBP1 SMG1 SNW1 SPTLC2
Column: CTM2-12-e689-s001.xlsx-9c_Goat-Unnamed_1
Caption: Supporting Information  Click here for additional data file

Genes (347): ZBTB20 GLMP ZBTB1 THAP7 HMGXB3 LRRFIP2 TCF7 SMARCC1 PIAS4 SP1 ETS1 IKZF1 ZXDC BHLHE40 HMBOX1 ZNF76 MTF1 BCL6 ZNF292 ZBTB44 NFRKB PHTF1 ZNF207 PRDM2 HMG20A AEBP2 MIER1 ZBTB11 IRF3 MESP1 SMAD2 CSDE1 KLF3 ZNF800 SON ZNF507 NFATC1 FOXP1 ZGPAT JUNB NFYB CLOCK EGR1 FOXK2 AFF3 RORA PKNOX1 RUNX2 CTCF CREBRF MTA1 NFIA ZBTB7A MYSM1 ZNF146 ETS2 HMGA2 ZFHX2 DNAJC1 GATA3 PIAS2 ZNF398 ARID1B PRDM4 TOX4 HIVEP1 ARID3B FOXN3 CREBL2 NFE2L1 FOXO1 AHR BLZF1 ZNF143 IRF1 HMGA1 ID2 CREBZF ZNF48 GATAD2B TP53 ZNF318 ZSCAN26 ARID5B MAX CAMTA2 ZNF296 ARID4A ZBTB2 GFI1 PURB GABPA LYAR HIVEP2 ZNF18 ZNF664 SOX4 CENPX NFATC3 ZNF652 TSC22D2 ZFP36L1 ZNF362 IKZF2 LYL1 BCL11B ZNF326 IRF8 NFKB1 ATF6 L3MBTL3 ATF1 JAZF1 CASZ1 PIAS1 HMG20B LCORL KLF12 NSD2 ZFPM1 ZNF148 ZNF277 ATF3 JDP2 RFX1 ZBTB7B ZNF609 TERF1 MAFK RXRB PRDM1 FOXN2 MXD4 ZNF706 NRF1 FOS NR2C2 KLF10 ZHX3 FOXP4 TTF1 ZNF566 CEBPZ UBP1 YY1 ZNF827 GMEB2 TSHZ1 ELF1 ZNF654 JUN RFX7 CARHSP1 SETDB2 GTF3A TCF4 LRRFIP1 BATF MXI1 MAF1 GPBP1 ZFX JUND NFATC2 NR4A2 ZHX2 YBX3 BMAL1 RARA E2F5 RERE KLF6 ZNF771 STAT1 IRF2 ZNF407 ZBTB10 MXD1 KLF2 FOXJ2 AFF1 ATF4 ZBTB26 MBD2 NFYC ZBTB24 ZNF182 SETDB1 MEF2D JARID2 CNBP ZBTB35 BACH1 CDC5L BAZ2A HHEX ETV6 MLXIP RBCK1 IKZF3 ZNF32 LITAF SMAD3 SRF ZNF281 SMAD4 AHCTF1 SP2 MLX MBD3 IRF5 ZFP91 CBFB RFX3 TGIF1 MYNN TMF1 BCLAF1 MIER3 ZNF511 PLAGL2 RUNX3 ARID5A E2F2 CREM TERF2 CCDC88A ZBED4 DMTF1 NR4A1 HMGB2 EOMES DEAF1 HES6 THAP3 THAP12 ETV3 STAT3 SMAD5 ESRRA NR3C2 ZBTB41 RFXANK GABPB1 ZBTB4 GABPB2 CC2D1A ZNF212 ZNF574 USF1 SMARCE1 GMEB1 ATF2 CREB3 ZNF24 TRERF1 HOPX NCOR1 FOXK1 SMAD7 ZNF397 IRF9 FLI1 LEF1 GPBP1L1 ZNF22 MECP2 SP110 TFDP1 MYB NFE2L2 CUX1 SFPQ MAFG REST SMAD9 NCOA1 VEZF1 TBX21 ARID2 DNAJC2 ZNF821 UBTF REL HBP1 ZFP64 MIDEAS PURA SSRP1 TAX1BP1 TCF25 SMARCAL1 KMT2C MGA THAP1 MEF2A MEF2C ZKSCAN4 THRA SP4 ZNF710 TET2 NCOR2 PHB1 ZNF777 FIZ1 ELK3 BBX RBPJ FOXO3 PAXBP1 NR1H2 PLEK CREB1 FOSB NFKB2 ZBTB38 ZEB2 TCF19 AFF4 YEATS4 USF2 NFIL3 PATZ1 SMARCC2 TFB1M ZNF274 MLLT10 STAT4 SREBF2 ZBTB48 NR3C1 POU2F1 IKZF5 SUB1 TFEB ARID4B ZBTB16 ZNF518A MYC NR6A1 FOSL2 KLF16 MEIS3 ADNP AKNA ZEB1
Column: CTM2-12-e689-s001.xlsx-9d_Hamster-Hamster_NK_cells_linkList_0_01
Caption: Supporting Information  Click here for additional data file

Paper: PMC8800483 (part 4 of 12)
